Paper: PMC12069716
Gene lists read by software from the paper's tables and supplementary files (Rummagene). Names were converted to human gene symbols, whatever the organism studied; row order is not kept.

Column: 42003_2025_8168_MOESM1_ESM.pdf-0-Gene
Genes (7): ANKRD1, CYP2J2, FGB, IER3, MYH7, MYL2, VTN

Column: 42003_2025_8168_MOESM3_ESM.xlsx-Sheet1-Supplementary_Table_1_Dysregulated_genes_in_cardiomyocytes_at_day_25_upon_developmental_exposure_to_SSRIs
Genes (132): AAMDC, ABCB8, ACTB, ADORA2B, AEBP2, ALDOB, APBB2, APOE, ARF1, ARHGAP33, ATP10D, B4GALT2, BDNF, BRD3, C11orf68, CA14, CASP1, CERKL, CES2, CFAP410, CHDH, CHORDC1, CHRNA7, CLMN, CMTM5, COL1A1, CTIF, CYSTM1, DCST2, DENND4C, DNAJA4, ERCC5, EXOSC4, EYA4, FAM219A, FANCF, FAR2, FCGR1A, FGF18, FJX1, GNE, GPR107, GZF1, HABP2, ICOSLG, IER5L, IFNLR1, IGF2, IGSF10, IL16, INPP5F, INTS5, IRF1, IRF2BPL, JMJD6, JUND, KIF7, KLHL10, KLHL24, KRTAP5-1, LAMA5, LCORL, MAN2A1, MBNL1, MRTFA, MRTO4, MSL1, MTA2, MYH7, MYO7B, NAALAD2, NDE1, NFXL1, NOSTRIN, NPTN, NRDC, PAF1, PEX13, PHGDH, PI4K2A, PITX2, PLXNC1, PRDM8, PSMA3, PTHLH, PTPRG, PXN, RAB24, RAB6B, RAPH1, RBFOX3, RBM5, REL, RNF170, RPL23A, RPL28, RUFY1, RUSC1, RYR3, SLC35A5, SLC41A3, SLC51B, SRMS, ST7L, ST8SIA5, STAU1, STX18, SUMF2, TAOK2, TCEA1, TCEAL9, TMEM120A, TMEM176B, TMEM179, TMEM252, TMPO, TRHDE, TRIM45, TSLIG3B, TSPEAR, UBE2R2, UNK, USP54, VSTM2L, XPA, ZBTB43, ZNF518A, ZNF611, ZNF777, ZNHIT2, ZRANB1, ZSWIM4

Column: 42003_2025_8168_MOESM3_ESM.xlsx-Sheet1-Unnamed_3
Genes (260): ABCB8, ABHD12B, ABHD18, ABTB2, ACOT13, ADA, ADCK5, AFF1, ANKDD1A, ANXA6, AP5Z1, APBB2, APP, ARHGAP24, ASB14, ATP1B3, B3GALT2, BBS4, BCAN, BCDIN3D, BRD3, BRF2, BRSK2, C11orf58, C14orf93, C21orf140, C8orf88, CA14, CAPN7, CAVIN3, CBFA2T2, CCDC24, CCDC92, CCN2, CCNL1, CDCA2, CDCA7L, CDSN, CEP295, CEP95, CEPT1, CFAP410, CFAP44, CHRFAM7A, CHRM3, CHUK, CLBA1, CLIC4, CMTM5, COG7, COL4A1, COL4A2, COPG2, CRLF3, CSDC2, CTU2, DBH, DCAF17, DENND4C, DHCR24, DNAAF11, DNAH10, DNHD1, DRC10, DYSF, EFHC1, EGLN1, ELL2, ESYT3, EXOSC4, FAM120AOS, FAM13C, FBN2, FBXO44, FEM1B, FGF18, FOXD4L5, FZD6, GAS6, GFAP, GGN, GNE, GPC1, GPR17, GPT, GZF1, H1-0, HABP2, HAS1, HHIP, HLTF, HNRNPA3, HOXA3, HSPA12B, IER5L, IFNLR1, INPP5F, INTS5, INTS6, ISLR, JADE1, JAK1, JAM3, JMJD4, JMY, JTB, KANK2, KBTBD7, KIF26B, KIF7, KLF9, KMT2A, KREMEN2, KRIT1, LAPTM4B, LMOD1, LRRK1, MASTL, MDK, MEIS2, METTL25B, MFSD12, MIB2, MIER3, MISFA, MOCS1, MYO1F, MYO7B, NAALAD2, NAIP, NAPA, NCAPG, NCR3LG1, NDE1, NES, NNT, NSD2, NSMF, NUP214, OPHN1, OSGEPL1, PAQR5, PARP9, PDE4DIP, PDZRN3, PGAM5, PHGDH, PKDREJ, POMGNT1, POR, PPFIA2, PPFIA4, PRDM8, PRKD2, PRKD3, PROX2, PRSS23, PRSS54, PSMA3, PTGR2, PTOV1, PTPRB, PXK, PXN, R3HCC1, RAB6B, RAPH1, RASD1, RASGRF2, RBM33, RDH14, RETREG1, RHEBL1, RHOC, RMDN1, RNF170, RNF213, RNH1, RPE, RPS20, RUFY1, RYR3, SCAP, SCO2, SEC24C, SELENOO, SFT2D3, SIDT2, SIN3B, SLC2A11, SLC33A2, SLC34A3, SLC35A5, SLC35E2B, SLC3A1, SLC4A5, SLC71A2, SMURF1, SNRK, SNX24, SNX33, SOFU1, SPART, SPC25, SPDYE5, SPDYE6, SPINT1, SPSB3, SSC5D, STK16, STK17A, STK24, STRADA, STX18, STYX, SUDS3, SUN2, SYT1, TAF9B, TASOR, TCEA1, TEX2, TMED8, TMEM179, TMEM266, TONSL, TRAF3IP2, TRHDE, TRIM44, TSC22D2, TSEN54, TSLIG2, TSPEAR, TTN, TUBA3D, UBA52, UBXN11, UCHL5, UNK, UNKL, VTI1B, WDR73, WDR90, XRCC3, YBX3, YIF1B, YWHAE, ZBTB46, ZBTB48, ZCCHC24, ZNF32, ZNF436, ZNF551, ZNF557, ZNF587, ZNF596, ZNF611, ZNF692, ZNF710, ZNF839

Column: 42003_2025_8168_MOESM3_ESM.xlsx-Sheet1-Unnamed_6
Genes (259): ABHD12B, ABI3BP, ACO2, ACTN4, ACTRT3, ADORA2B, AKAP13, ALDOB, AMZ1, ANAPC11, ANKDD1A, ANO8, ANTXR2, AP3M1, APBB2, ARHGAP4, ASPHD2, ATG14, ATP10D, BCDIN3D, BCL9, BID, BRD3, BTBD7, C10orf95, C1QTNF1, C8orf88, CA14, CALD1, CARHSP1, CAVIN3, CCDC27, CDHR5, CDS1, CDSN, CEP295, CHADL, CHRNA7, CIZ1, CLMN, CLUL1, CMC2, CMTM5, COG7, COL1A1, COL5A1, COQ6, CSTF3, CTSB, CYP11A1, DACT3, DCPS, DDN, DENND4C, DGAT1, DHRS3, DIDO1, DIS3L, DNAAF11, DNAAF3, DNAJA4, DNHD1, DUOXA1, DYNC1LI2, DYNC2I1, DYSF, EFHC1, EID2, ERCC5, EVA1B, EXOSC4, EXOSC9, F10, FBXO24, FLAD1, FMNL1, FRAS1, FXR1, GALNS, GAPDH, GCSAM, GDPD2, GFAP, GNE, GP1BA, GRK1, H1-0, HABP2, HABP4, HIVEP3, HLTF, HNRNPA3, ICAM1, IER5L, IFNLR1, IGF2, IGFBP2, IGSF22, IL16, INTS5, IPPK, IRF7, ITPR3, JAM3, KIF7, KLHL10, KLHL29, KREMEN2, KRT18, KRTAP5-1, LCORL, LCTL, LDLRAD4, LMNTD2, LMOD1, LMTK1, LNX1, LRR1, LRRC46, MAFK, MAK, MAN1C1, MAPK13, MARK4, MATCAP2, MBNL1, METRN, MLH3, MRPL43, MRTFA, MYH7, NAALAD2, NAV2, NDE1, NDUFB10, NFATC3, NKTR, NLRC4, NOSTRIN, NSD2, NUBP1, OGFOD2, OPA3, OSGEPL1, PACSIN3, PAPLN, PAQR5, PCOLCE, PCSK7, PDCD6IP, PDE4C, PHGDH, PIEZO1, PITX2, PLXNC1, PMCH, POFUT4, POLG, POLR2E, POLR3G, POMGNT1, PPFIA4, PPP2R1B, PPP3CA, PRIMPOL, PRKACB, PRKAG1, PRKCQ, PRPF31, PSMA3, PTGR2, PTK6, PTPN23, PTPRN, QTGAL, RAB6B, RAPH1, RBFOX3, RELL2, RETREG1, RNF170, RNH1, RO60, RPL23A, RPL26L1, RPL35A, RPS17, RYR3, SBF2, SCYL1, SDHC, SDK2, SEC24C, SHROOM3, SIDT1, SIDT2, SLAIN2, SLC2A11, SLC31A2, SLC33A2, SLC45A4, SLC5A10, SLC6A4, SMIM19, SNX24, SOFU1, SPAG4, SPHK2, SPTY2D1, SRF, SRPRA, ST7L, STK24, STRADA, STX17, STX18, SUSD5, SWAP70, SWT1, TAF9B, TAGAP, TBPL1, TFB1M, TGFB1, TGFB2, THNSL1, TK1, TMED1, TMEM120B, TMEM222, TMEM252, TMPO, TNIP2, TNRC6C, TONSL, TPSG1, TRHDE, TRIP11, TRUB2, TSEN54, TSLIG2, TSPAN32, TYK2, UBE2N, UBXN6, UNK, UPK1A, USP47, WDR24, WDR90, WTAP, ZCCHC24, ZHX3, ZNF276, ZNF546, ZNF596, ZNF706, ZNF710, ZSCAN30

Column: 42003_2025_8168_MOESM3_ESM.xlsx-Sheet2-Sertraline_v_s_DMSO
Genes (95): ACO2, ACTN4, ALDOB, ANAPC11, ANO8, ATP10D, BCL9, C1QTNF1, CARHSP1, CAVIN3, CFAP410, CMTM5, COG7, COL1A1, DENND4C, DGAT1, DNAAF3, EEF1A2, ENOSF1, EVA1B, EXOSC9, FAM151A, FBXO24, FXR1, GAPDH, HABP2, HIF1A, HIVEP3, HLTF, IER5L, IFNLR1, INTS5, IPPK, ITPR3, KMO, KRT18, KRTAP5-1, LCORL, LMNTD2, LMOD1, MATCAP2, MBNL1, MRPL43, NAV2, NCAPG, NDE1, OBSCN, PAQR5, PCOLCE, PCSK7, PDCD6IP, POFUT4, POLG, POLR2E, POMGNT1, PRKAG1, PTOV1, PTPRN, RAPH1, RBFOX3, RELL2, RNH1, RPL23A, RTRAF, RYR3, SEC24C, SIDT2, SLC2A11, SLC5A10, SMIM19, SOFU1, SPAG4, ST7L, STAG3, TAF9B, TBPL1, TFB1M, TMEM120B, TMPO, TNRC6C, TONSL, TRHDE, TRUB2, TSEN54, UBE2N, UNK, USP47, WDR73, WTAP, YRDC, ZNF276, ZNF546, ZNF596, ZNF710, ZSCAN30

Column: 42003_2025_8168_MOESM3_ESM.xlsx-Sheet3-Paroxetine
Genes (87): ABTB2, ANKDD1A, ASB14, BRD3, C11orf58, CDCA7L, CEPT1, CFAP410, CFAP44, CHRFAM7A, CLBA1, CLIC4, CMTM5, COPG2, CRLF3, CSNK1D, CTU2, DENND4C, DGAT1, DNAH10, DYSF, EGLN1, FADS2, FAM120AOS, FEM1B, GPR17, GPR39, H1-0, HABP2, HNRNPA3, IER5L, IFNLR1, ITGA7, JMJD4, KLF9, KRIT1, LAPTM4B, LMOD1, MFSD12, MIB2, MOCS1, MYO7B, NCAPG, NDE1, NNT, OPHN1, PIGF, PKDREJ, POMGNT1, PSMA3, PTOV1, PTPRB, RMDN1, RYR3, SCO2, SEC24C, SFT2D3, SH3BP5, SIDT2, SLC2A11, SLC3A1, SNRK, SPDYE1, SPDYE6, SPSB3, STK24, SUN2, TAF9B, TMEM120B, TMEM179B, TONSL, TRHDE, TSLIG2, TSPEAR, TTN, TYMS, UCHL5, UNK, USP34, VTI1B, WDR73, XRCC3, YBX3, ZBTB46, ZNF587, ZNF710, ZNF839

Column: 42003_2025_8168_MOESM3_ESM.xlsx-Sheet4-genes
Genes (17): ACTB, ATP10D, CFAP410, CHDH, CMTM5, COL1A1, IER5L, IFNLR1, LCORL, MYO7B, NDE1, NFXL1, NOSTRIN, RTRAF, ST7L, TRHDE, ZNF710

Column: 42003_2025_8168_MOESM4_ESM.xlsx-Sheet1-Supplementary_Table_2_Dysregulated_genes_in_cardiac_organoids_at_day_25_upon_developmental_exposure_to_paroxetine
Genes (598): A1CF, AADAC, ABCC8, ABCG2, ACAN, ACKR5, ACP5, ACSM2A, ACSM2B, ACTA1, ADGRG1, ADGRG4, ADGRG5, ADGRG7, ADH1A, AFP, AGR2, AGR3, AGTR1, AGXT, AHSG, AK5, AKAP7, AKR1B10, AKR1D1, ALB, ALDH1A1, ALDOB, ALX4, AMBP, AMER3, AMOTL2, AMT, AMY1B, ANGPTL3, ANKRD1, ANKRD33B, ANKRD34C, ANPEP, ANXA13, ANXA8L1, AOX1, AP1M2, APOA1, APOA2, APOA4, APOB, APOC1, APOC3, APOH, APOM, ARHGAP18, ARHGAP8, ARID5A, ARMC12, ART4, ASB9, ASCL1, ASGR2, ASIC2, ATAD3C, ATF3, ATP10B, ATP13A4, ATP1A2, ATP1A4, ATP2B2, AVPR1A, B3GALT1, BARX2, BBS1, BCAS1, BICDL2, BMP10, BMP3, BMP6, BMX, BTNL9, C10orf71, C16orf96, C1orf116, C1orf210, C2orf72, C4BPB, C5AR1, C6, C8orf89, C9orf43, CA2, CA4, CAMK2N1, CAMSAP3, CARD11, CARD16, CASQ1, CASQ2, CASR, CAVIN4, CBLN4, CCDC188, CCDC200, CCDC68, CCL28, CCN3, CCSER1, CD22, CD24, CD300A, CD302, CD36, CD4, CDC50B, CDH10, CDH12, CDX2, CER1, CES1, CFAP58, CGN, CHD1L, CHL1, CHRNA5, CHST2, CKB, CLDN1, CLDN2, CLDN3, CLDN9, CLEC2B, CLIC6, CLPS, CMTM8, CNTN4, COL8A1, COLEC10, COLEC11, COLQ, CPA1, CPA2, CPA4, CPM, CRYAB, CRYBG1, CRYGN, CSMD3, CSPG5, CSRP3, CXCL1, CYP19A1, CYP1A1, CYP2B6, CYP2C19, CYP2J2, CYP2S1, CYRIA, CYSLTR2, DCC, DDC, DDIT4, DENND1C, DGKK, DIO1, DLK1, DLL4, DNAAF3, DNAH2, DNAJC28, DPEP1, DPPA4, DQX1, DRC11, DRICH1, DSCAML1, DUOXA2, DUSP8, DUSP9, EEF1A2, EFCC1, EGF, EGR2, EGR3, ELF5, ELOVL7, ENTPD3, EOMES, EPAS1, EPCAM, EPHA1, ERICH4, ERLN, ERP27, ESPN, ESRP1, ESRRB, EVA1A, EVA1C, EVX1, EXOC3L4, EXPH5, F11, F12, F13B, F2, F2RL1, F7, FA2H, FABP1, FAM90A1, FAP, FAXC, FBP1, FBXO15, FCGBP, FCRLA, FER1L6, FGA, FGB, FGF1, FGF23, FGF5, FGFR4, FGG, FGL1, FKBPL, FOSB, FOXA1, FOXA3, FOXS1, FSHR, FUT9, GABRA2, GABRP, GADD45G, GAL3ST1, GALNT17, GALNT3, GATM, GCH1, GCNT4, GFRA3, GIMAP8, GIPC2, GJB1, GLB1L2, GLDC, GLYATL1, GNAZ, GNRH2, GOLGA6B, GPC3, GPC5, GPX5, GREP1, GRHL1, GRHL2, GRIA1, GRIK2, GRIN1, GRIP2, GRM8, GSTA1, GSTA2, GUCY2C, H2BC9, HABP2, HAL, HAVCR1, HBEGF, HNF1A, HNF4A, HNF4G, HOXD9, HP, HPGD, HPN, HPX, HS3ST3B1, HSD17B2, IER3, IGDCC3, IGF1, IGSF9B, IHH, IL16, IL18, IL1B, IL1R2, IL23A, IL31RA, IL33R, INHBA, INHBE, IP6K3, IQSEC3, IRF8, ISX, ITGAL, ITIH1, ITIH3, JAK2, KCNE4, KCNJ4, KCNK5, KCNT1, KCTD14, KDF1, KHDRBS2, KIRREL2, KLB, KLF5, KLHDC8A, KLHL10, KLHL14, KNG1, KRT7, KRT80, KRTAP5-10, LARGE2, LGALS2, LGALS4, LHX2, LIN28A, LIPG, LMOD2, LMOD3, LMTK3, LRAT, LRATD1, LRRC26, LRRC53, LSMEM2, LURAP1L, LUZP2, LYVE1, MAL2, MAMDC2, MARVELD2, MARVELD3, MBP, MCMDC2, MEGF9, MEI1, MET, MFNG, MGP, MLN, MLXIPL, MOB3B, MOG, MPL, MPZL2, MPZL3, MRO, MS4A8, MUC13, MUC19, MUC3A, MUC5B, MYADML2, MYBPC1, MYBPC2, MYH7, MYL2, MYOZ1, NCAM2, NDRG1, NDST4, NEUROD1, NFE2, NFE2L3, NGF, NHERF1, NIPAL4, NKX2-2, NMRK2, NPAS1, NPAS4, NPHS1, NPPB, NPTX2, NR0B2, NR1H4, NR2F1, NR5A2, NRG4, NT5DC3, NTMT2, NUAK1, NYX, OCLN, OPRK1, ORM1, ORM2, OTC, OTOGL, OTX1, OVOL1, OVOL2, PADI1, PAK5, PAQR9, PCDH18, PCLO, PCSK9, PDE1A, PDE2A, PDK4, PDLIM3, PDX1, PGCKA1, PLEKHG6, PLG, PLIN1, PNPLA3, POLR2J2, PRDM1, PROC, PRODH2, PRR15L, PRR5L, PRRG4, PRRT1B, PRSS1, PRSS2, PRSS22, PRSS8, PSMA2, PTF1A, PTGDR2, PTP4A1, PTPRR, QRFP, RAB11FIP4, RAB25, RAB27B, RAB3B, RARRES2, RASGEF1A, RASGRP4, RASSF6, RBBP8NL, RBM47, RBP4, REELD1, RFLNA, RFX6, RGS4, RGS7BP, RHOV, RIPK4, RNF128, RNF182, RSPH1, RXFP4, S100A10, S1PR1, SACK1E, SACK1F, SCG3, SCGN, SCHIP1, SCML4, SCN9A, SCNN1G, SELL, SERPINA1, SERPINA11, SERPINA4, SERPINA5, SERPINC1, SERPIND1, SERPINF2, SERPINI2, SERTM1, SFRP4, SH2D3A, SH2D5, SI, SLC10A4, SLC12A8, SLC15A1, SLC16A6, SLC19A3, SLC1A1, SLC1A2, SLC22A25, SLC22A9, SLC26A3, SLC26A7, SLC26A9, SLC27A2, SLC28A2, SLC34A2, SLC38A4, SLC39A5, SLC44A3, SLC6A4, SLC7A10, SLC7A7, SLC7A9, SLC9A2, SLCO2B1, SLCO4C1, SLCO5A1, SLITRK2, SLITRK3, SLITRK5, SLITRK6, SLPI, SMIM31, SMIM43, SMLR1, SOAT2, SP5, SPDYE5, SPINK1, SPRR2F, SPTLC3, SPTSSB, SSTR1, SSTR3, ST14, ST8SIA5, STAB1, STEAP1, STK31, STMN2, STON2, SULT1B1, SUSD3, SYK, SYNPO2L, SYT17, SYT8, TACR1, TAS1R3, TBC1D2, TC2N, TCAP, TCF24, TDO2, TENM1, TF, TFAP4, TFCP2L1, TFF2, TFF3, TGFBR3, TJP3, TLR2, TM4SF4, TMEM125, TMEM207, TMEM229B, TMEM238, TMEM252, TMEM52, TMEM63C, TMEM71, TMEM82, TMEM92, TMIGD2, TMPRSS2, TMPRSS3, TMPRSS6, TNFRSF12A, TNFSF10, TNFSF15, TNMD, TNNI3, TNNT1, TOX3, TRIM71, TSHZ3, TTC6, TTR, TUNAR, TWIST2, UGT2B11, UGT2B4, UGT2B7, UGT3A1, UGT8, UNC93A, VAMP8, VAV3, VIL1, VIPR2, VSIG1, VTN, VWA5B2, WNK4, XIRP2, ZG16, ZHX1-C8orf76, ZIC5, ZNF284, ZNF488
